Gene lists read by software from the paper's tables and supplementary files (Rummagene). Names were converted to human gene symbols, whatever the organism studied; row order is not kept.

Genes (20): ARIH1, BAK1, BAX, DNAJC8, FIGNL1, MARCHF5, MAVS, MFN1, NUGGC, OPA1, PEX14, RFX2, SLC25A38, SPAST, SRL, STX12, TBC1D2B, TRAK2, UBR4, VPS13D
Column: 2798070.f7.docx-0-Gene
Caption: Supplementary Table S2: Mfn2 regulatory genes obtained by GeneMANIA  Click here for additional data file

Paper: PMC6038474
